Paper: PMC13570319
Gene lists read by software from the paper's tables and supplementary files (Rummagene). Names were converted to human gene symbols, whatever the organism studied; row order is not kept.

Column: v1.xml-Table_3-Gene_name
Genes (6): CD33, RABGEF1, GAB2, SLC6A3, EDNRB, CHRNA4
